Paper: PMC4475012
Gene lists read by software from the paper's tables and supplementary files (Rummagene). Names were converted to human gene symbols, whatever the organism studied; row order is not kept.

Column: pcbi.1004324.s001.xls-Sheet1-Source
Caption: represent the regulatory components of the network and the links the interactions among them (**S1 Table**)  T CD4+ lymphocyte extended regulatory network references.(XLS)  Click here for additional data file
Genes (61): RIOX2, TBX21, RUNX1, SOCS1, SP1, TSC22D3, IL4, ETS1, IL27, PPARG, BATF, GFI1, JUN, RELB, STAT6, IRF4, IL2, FOXO1, PAX5, RUNX3, IKBKB, IL10, IL23R, SOCS3, PRDM1, FOXP3, TCF12, FLT3LG, IKZF1, MTOR, BHLHE41, CREB1, EZH2, TGFB1, IL9, EOMES, IL6, IL2RA, GATA3, IFNG, IL22, HLX, STAT1, STAT4, BACH2, POU2AF1, STAT3, SOCS5, JUNB, SOCS2, IRAK1, BCL6, BCL3, ARHGEF7, KLF10, IL21, FAS, HOXA9, CBFB, IRF1, SPI1

Column: pcbi.1004324.s001.xls-Sheet1-Target
Genes (55): TNF, IL6R, IL9, SMAD3, STAT3, SOCS2, IL21, RUNX1, MTOR, SOCS1, IL4, CD28, FLT3, PPARG, IRF4, IL17F, TGFB1, IFNG, SOCS5, IFNGR1, IL13, ICOS, BATF, IL6, IL10, FLI1, IL17A, GZMB, BCL6, SPI1, PAX5, STAT1, IL2RA, IL12RB2, BACH2, CTLA4, SOCS3, TCF7, EBF1, JUN, FOXO1, IL4R, EOMES, IL23R, RUNX3, IL2, TBX21, KLF10, FOXP3, PRDM1, GATA3, BHLHE41, GFI1, STAT4, AKT1
